Paper: PMC9816800
Source: Rummagene, which extracts columns of genes from supplementary tables. Genes are given as human symbols even where the study used another organism, and not in the table's order.

Column: fnmol-15-948160.nxml--VAMP
Caption: al., 2005. Important homologous VAMP isoforms include VAMP1, VAMP2, VAMP3, VAMP4, VAMP7, and VAMP8 (**Table 1**)  The role of VAMPs family in vesicle fusionVAMP1VAMP2VAMP3VAMP4VAMP7VAMP8
Genes (6): VAMP1 VAMP2 VAMP3 VAMP4 VAMP7 VAMP8
